Paper: PMC5558909
Source: Rummagene, which extracts columns of genes from supplementary tables. Genes are given as human symbols even where the study used another organism, and not in the table's order.

Column: supp_059428.116_Supplemental_Table_S1.xlsx-SuppTableS1-Suppplemental_Table_S1_List_of_cDNAs_used_in_this_study
Caption: Supplemental Material
Genes (86): PTBP1 SRSF11 HNRNPK PUF60 DDX39B KHDRBS3 THOC7 FXR2 TRA2A HNRNPC HNRNPL NXF1 LARP4 SRSF2 SF1 GPATCH11 DAZL KHDC4 NCBP2 RBMXL2 YBX2 SUDS3 RBM8A ENOX1 NCBP1 TRNAU1AP CMTR1 FUBP1 RBM26 CELF4 U2AF2 HNRNPA0 KHDRBS2 TIA1 AKAP1 SRSF7 DDX53 IGF2BP2 CPEB3 TREX1 SNRPB2 PNPT1 PCBP2 U2AF1 QKI HNRNPM SCAF8 XRCC6 RBM23 SFPQ LIN28B NOVA1 SARNP CPEB1 SRSF8 HNRNPH1 ABT1 PABPC3 RBM14 PUM2 CPEB4 HNRNPD U2AF1L4 PNN HNRNPH3 GPKOW GPATCH3 RBM7 RBMY1F HNRNPAB RNPC3 RBM41 PURA NONO ELAVL2 SF3B4 THOC5 PPIL4 RBM46 SAFB TARDBP G3BP1 DHX8 THOC6 CSTF2 AKAP17A
